Paper: PMC11744741
Source: Rummagene, which extracts columns of genes from supplementary tables. Genes are given as human symbols even where the study used another organism, and not in the table's order.

Column: ja4c16449_si_001.pdf-52-Atom
Genes (5): ATP5PF, F2, F3, F5, F7

Column: ja4c16449_si_001.pdf-55-Atom
Genes (10): ATP5PF, F10, F11, F12, F2, F3, F5, F7, F8, F9

Column: ja4c16449_si_001.pdf-58-Unnamed_0
Genes (11): ATP5PF, F10, F11, F12, F2, F3, F5, F7, F8, F9, MAMLD1

Column: ja4c16449_si_001.pdf-60-Unnamed_3
Genes (9): ATP5PF, F10, F12, F3, F5, F8, F9, NUCLEOLIN, TBL1XR1

Column: ja4c16449_si_001.pdf-61-Atom_1
Genes (10): C12orf57, C2, C3, C4A, C5, C6, C7, C9, PLAC8, SUPT20H

Column: ja4c16449_si_001.pdf-61-Atom_2
Genes (10): BBS9, C12orf57, C2, C4A, C5, C6, C7, C9, F3, PLAC8

Column: ja4c16449_si_001.pdf-64-D
Genes (15): ATP5PF, BBS9, C12orf57, C2, C4A, C5, C6, C7, C9, F2, F3, F5, F7, NUCLEOLIN, TBL1XR1

Column: ja4c16449_si_001.pdf-64-A_1
Genes (8): C12orf57, C4A, C5, C6, C7, C9, PLAC8, SUPT20H

Column: ja4c16449_si_001.pdf-64-C_1
Genes (7): BBS9, C12orf57, C6, C7, C9, PLAC8, SUPT20H

Column: ja4c16449_si_001.pdf-64-D_1
Genes (9): ATP5PF, C12orf57, C2, C5, C7, C9, F5, PLAC8, SUPT20H

Column: ja4c16449_si_001.pdf-65-C
Genes (8): C2, C3, C4A, C5, C6, C7, NUCLEOLIN, TBL1XR1

Column: ja4c16449_si_001.pdf-65-D
Genes (12): C3, C4A, C5, C6, C7, F10, F11, F12, F8, F9, MAMLD1, SUPT20H

Column: ja4c16449_si_001.pdf-73-Atom_1
Genes (11): BBS9, C12orf57, C2, C3, C4A, C5, C6, C7, C9, PLAC8, POLR3H

Column: ja4c16449_si_001.pdf-75-Atom
Genes (9): ATP5PF, C5, F10, F11, F12, F5, F7, F8, F9

Column: ja4c16449_si_001.pdf-75-Atom_2
Genes (8): ATP5PF, C4A, C5, C6, F10, F11, F8, F9

Column: ja4c16449_si_001.pdf-77-D
Genes (16): ATP5PF, BBS9, C4A, F10, F11, F12, F2, F3, F5, F7, F8, F9, MAMLD1, POLR3H, SUPT20H, TBL1XR1

Column: ja4c16449_si_001.pdf-78-D
Genes (6): ATP5PF, F10, F2, F3, F5, POLR3H
